Paper: PMC12902780
Source: Rummagene, which extracts columns of genes from supplementary tables. Genes are given as human symbols even where the study used another organism, and not in the table's order.

Column: fimmu-17-1713123.nxml-Table_1-Receptor
Genes (7): CCL21, CCL22, CCR2, CCR4, CCR5, CCR6, CCR7

Column: fimmu-17-1713123.nxml-Table_1-Ligand
Genes (5): CCL17, CCL19, CCL2, CCL20, CCL5
